Gene lists read by software from the paper's tables and supplementary files (Rummagene). Names were converted to human gene symbols, whatever the organism studied; row order is not kept.

Genes (17): CTSB CTSD FN1 ICAM1 ITGA1 ITGA5 ITGB6 LAMA3 LAMA4 LAMA5 LAMC1 NCAM1 P4HA1 PLOD1 PLOD2 SERPINH1 TIMP1
Column: jcm-08-01303.nxml--Gene_Symbol
Caption: proteins were enriched in the pathway which were significantly dysregulated in the non-type subtype (**Table 1**)  N-linked glycosylation levels and their corresponding expression of proteins involved in extracellular matrix organization pathwayLAMC1SERPINH1PLOD2TIMP1PLOD1LAMA3P4HA1LAMA4CTSBITGA1LAMA5CTSDITGB6ITGA5FN1NCAM1ICAM1

Paper: PMC6780497
